Paper: PMC12016128
Source: Rummagene, which extracts columns of genes from supplementary tables. Genes are given as human symbols even where the study used another organism, and not in the table's order.

Column: 12916_2025_Article_4077.nxml-Table_3-Unnamed_0
Genes (6): ASXL1, DNMT3A, JAK2, PPM1D, SRSF2, TET2
